Paper: PMC6466706
Source: Rummagene, which extracts columns of genes from supplementary tables. Genes are given as human symbols even where the study used another organism, and not in the table's order.

Column: 12864_2019_5653_MOESM3_ESM.xls-Sheet-Symbol
Caption: shared DEGs yielded 12 canonical pathways at a cut-off log (p-value) of 2 (p-value ≤0.0**3**)  Differentially expressed genes in interferon signaling pathway in IR-induced senescence. (XLS 28 kb)
Genes (15): TAP1, IFITM3, ISG15, IFI6, MED14, STAT1, IRF9, BCL2, IFNAR2, IFITM1, MX1, IFNGR1, BAX, IFI35, IRF1

Column: 12864_2019_5653_MOESM2_ESM.xlsx-rank-Gene_Name
Caption: Toward identifying a shared pattern of differentially expressed genes (DEGs) between radiation-induced and p**2**  The differentially expressed genes shared between IR- and p21-induced senescence. (XLSX 38 kb)
Genes (696): MAP4K4, GCHFR, CENPO, CCN1, HMGB2, SRPK2, MPZL2, UBE2L6, S100A11, CXCL12, RDX, BIK, PHLDA2, RFC2, INTS4, EGR1, SELENOM, BIN1, NUPR1, PAM, CNOT12, GGH, PMEL, TIFA, SGK1, KLHL35, PARP12, UCP2, NRP1, HELZ2, EPAS1, CHAF1B, PBK, CCNF, S100P, KDM5B, SCUBE2, FANCA, STOM, LMTK3, ST7, RMND1, ANKRD9, LIMCH1, TMEM158, ENTREP1, UBC, CKS1B, BRI3, MYH9, KRT81, NDC80, C3orf52, ELOVL2, GLA, NPNT, SEL1L3, SKA2, GBP2, ZNF274, LYPD1, GPER1, TNFAIP1, GK, ERP27, DOK7, NCAPG2, RAB11FIP5, CDCA2, RACGAP1, PRIM2, PIK3IP1, HEY2, PCK2, L2HGDH, ICE2, RAB30, ABTB1, IMPA2, DSN1, PGAP6, PCSK6, S100A14, PTPN21, DDX11, ASB9, CCNB1, RNF144B, TIMELESS, AOX1, DHRS13, S100A13, HCST, POLD1, DNAJC9, CLCC1, OPTN, LAD1, ISOC1, GFRA1, ATP6V0A4, FBXO17, FBXL18, PPP2R5D, PCLAF, STEAP3, IQSEC2, DNMT3B, MELK, CREB3L2, TMEM150A, ADAP2, CKAP2, RAB3IP, PAQR7, LMNB1, LYPD3, OLFML3, TPM2, PRICKLE2, DLG3, IGFLR1, TACC1, MAPRE3, CDCA7, WWOX, PIEZO1, CHEK1, COXFA4L3, EYA2, B3GALNT1, E2F7, PCNX2, FAM149A, WIPI2, PRR11, NCAPG, S100A9, GGCX, WIPI1, HOXC6, HAUS1, SYCE2, PPARG, TGFBI, IER5L, SPATA7, RASD1, CADM1, RMI2, TGIF1, TK1, ESPL1, BUB1, IFI6, LBR, CTNND2, THOC6, S100A4, ADM, DDIAS, MAP6D1, TAF5, HES2, RRM2, NHLRC2, CDC14B, KIF11, BRINP3, SASH1, DBNDD1, FHL2, PLCD3, CAST, CDCA4, C21orf58, ADIRF, CCL5, SERPINA3, MND1, INHBB, H3C14, RAB11FIP1, MMS22L, PLK1, PHF19, LMCD1, AURKA, PNPLA7, CTXN1, IFI27L1, ZYX, APOBEC3B, NBPF10, HOXC4, RBMS1, BID, PLAAT2, MYO1B, PACSIN3, ZDHHC7, PARP14, SLC25A18, EXO1, ABAT, TACC2, CHPT1, VKORC1, CHEK2, KIF2C, STIL, KDELR3, PCDH10, SACK1D, CNIH2, LMO2, FBXO5, BIRC5, TPX2, GAS2L3, RAD51AP1, MTFP1, IL1RAP, PCSK1N, ELOVL6, COL5A1, SDC1, PINK1, PIMREG, CEACAM6, BARD1, WRAP53, TIMP1, MBOAT1, H2BC11, TRIB1, NUDT6, ZNF519, GALC, PSPH, TICRR, CYSRT1, TEDC1, FIRRM, TIPE1, MAP3K9, CDCA8, CLDN9, KIF24, F2RL1, CENPA, NMU, TINCR, ISG20, ALDH6A1, NBPF1, ESPN, DLGAP5, METTL4, MYO19, CDC25A, APOE, FANCG, B4GALT1, GPRC5A, ENC1, PMF1, ZFYVE26, KIFC1, TEDC2, ITGA3, HASPIN, FOS, SNRNP25, KHNYN, CHAF1A, ZMAT3, DUSP5, QPCT, GTSE1, GPN3, RNFT2, CBX5, RFC3, SLC16A14, BCAS1, GAD1, OPLAH, FJX1, S100A16, KIF3C, C3orf70, DTL, HAUS7, CDKN1A, MAD2L1, RAD54B, ITGB4, PTPRK, RNASEH2A, PFKFB3, KIF5C, SKA3, CARD9, UPP1, NMB, ANXA2, AAMDC, C1orf54, PHGDH, UBE2T, TEX30, CENPM, CSRP2, ORAI3, DUT, MTFR2, HOMER3, EYA3, FANCE, FBXO32, AURKB, TNS3, CENPK, AGR3, WDR26, PLLP, KIF22, DEPDC1B, PCP4, JUNB, PCNA, CFAP410, KRT80, PLA2G10, PSMC3IP, SCCPDH, CDC45, PECR, FNDC3B, MVP, RHBDF2, KLHL24, FRAS1, KIAA0513, C1QTNF6, CCDC85A, SLC2A10, SGPP2, GALNT10, DEPDC1, H4C14, PSRC1, RAD51, IDUA, PRNP, PRIM1, HELLS, ITGB3BP, PXMP2, UST, CYFIP2, TOP2A, BST2, HAUS8, ARHGDIB, MID1, CCDC34, ARHGAP33, RTTN, NEURL1B, FBN2, PKIB, DNAJC12, MEX3B, GIPC1, CENPN, NUDT1, STMN1, PLXNB2, CLCF1, SERINC2, CMYA5, AGAP3, CHTF18, MAOA, SYTL2, SERF2, RND3, OSBPL1A, EPB41L5, MYL5, MACROH2A1, NEK6, GPSM2, KIF20A, KRT13, ISG15, RFTN1, KIF23, CDKN3, MXD3, MATN3, HLA-F, E2F2, C5orf34, TP53INP1, TMEM79, ZWINT, PRPF38A, GSN, CHN1, TUBB, NBPF15, MYH14, ARMCX6, NXNL2, RFC5, MCM2, ARHGAP19, RBM24, CLCN7, CDK5RAP2, ANXA3, H4C15, FANCI, KLHL5, CACNA1H, POC1A, CTCFL, TNFRSF12A, POLE2, WSB1, H4C8, EPHX4, PRC1, BUB1B, ATAD2, GPSM1, CEP78, STAT1, PTGER2, L3HYPDH, SLC16A10, ARHGEF39, PABPC4L, ULBP2, CAMK2B, MOB3C, BMP7, TNFRSF21, MXD1, YPEL3, FANCD2, PIF1, FSTL3, TACSTD2, CD59, KIF4A, CA2, SP110, LGALS3BP, MCM5, SAT1, SLC39A8, SRC, ATOSB, JMY, CTSB, KLF4, ERCC6L, CHPF2, KRT7, REPS2, SNRNP35, HHEX, DOCK1, PPL, PTTG1, ERRFI1, ABCC4, NCAPD3, ACYP1, HJURP, CBX1, PLEKHA6, CKAP2L, CROT, SLC9A7, TGFBR2, CEP85, ESR1, BMP1, ALDH1A3, NCAPD2, IL4R, KRT86, RIPPLY3, ORC1, MASTL, CHRNA5, CEMIP2, SLC31A2, NREP, CCDC74A, ZC2HC1C, UNC5A, E2F5, SDSL, NEK2, SFR1, TUBB3, ANG, DHTKD1, CLDN1, BOK, LFNG, VTCN1, POLA2, FEN1, SUV39H1, RASAL1, MEF2D, MCM7, NRM, CDC20, IL17RB, EPS8L1, GALNT18, SLC37A3, FBLN1, H1-10, CCNA2, HNRNPM, TMPO, TTF2, ZDHHC1, MKI67, MALL, LIG1, TRIP13, MSMB, YBX2, ACACB, SPC24, PLD1, EDN1, CAV1, ATP5MK, RAB26, ABCC3, TROAP, MLLT11, TIMP2, ACBD7, IRX3, PKP1, LARP6, CDCA5, PMEPA1, HSPB8, IRF9, NAV2, DNAAF3, SPHK1, CEP55, ORC6, PTPRE, KNSTRN, MTHFD1, PDLIM1, PRAG1, SPRY1, RAD54L, CENPW, RMI1, CLIP3, JUP, LHFPL2, SRPX, DSCC1, CENPI, MCM10, RBPMS2, RCAN1, CCNB2, IGF2BP2, UBE2C, KIFAP3, MUC20, SLC45A4, LRR1, MTRFR, DACH1, NUP62CL, STOX2, PNKD, SKP2, TACC3, TMEM107, PARP9, ADCY1, HOXC9, POLE, NUSAP1, ABLIM2, BHLHE40, ACSL1, TIPIN, ATOSA, PIGK, KCNF1, PGR, CAV2, NAT1, TFF3, ZMYND15, SPC25, IDS, CFAP206, MGP, ZNF217, PHACTR2, ADGRG1, SAP30, EME1, NOL12, PKMYT1, TPK1, TRERF1, INCENP, CDT1, CALML5, FGD3, DDIT4, IFT25, HROB, MDC1, CENPH, ETV5, RFC4, GDF15, GCNT1, MCM3, PYGL, KCNK15, NMNAT2, OGG1, PTRH1, CASP4, HIRIP3, CLSTN2, CCDC167, ID2, CDCA3, NEIL3, PLEKHF1, ZNF695, FANCC, SMAD3, ZNFX1, ARSG, SGO1, GMNN, SLITRK4, DMKN, DCDC2, CDCA7L, UHRF1, AGRN, CRIM1, CDC25C, PLEC, CPEB2, FANCL, H3C8, CAB39L, SALL4, YPEL2, FOXM1, COL4A5, NEBL, ASF1B, HMMR, PARP2, BORA, ITGA5, TCF19, CLEC16A, OIP5, AMOT, CSRP1, ANXA2R, SERPINA1, NUAK1, COCH

Column: 12864_2019_Article_5653.nxml--Upstream_regulator
Caption: re-examined the radiation- and p21-associated DEGs by IPA to infer likely upstream regulators (Table **3**)  Predicted upstream regulators from IPA analysisIn IR and p21ESR1FOXM1NUPR1KDM5BCDKN1AIn IR onlyCBX5AURKBKIAA1524ANXA2MAPK1H2AFYEPAS1CCL5ERBB2TGFBR2ARIn p21 onlyCOL18A1EZH2KLF4
Genes (19): NUPR1, CBX5, KLF4, KDM5B, EZH2, MACROH2A1, ANXA2, ESR1, CCL5, MAPK1, ERBB2, CIP2A, TGFBR2, AURKB, AR, EPAS1, CDKN1A, COL18A1, FOXM1
